Gene lists read by software from the paper's tables and supplementary files (Rummagene). Names were converted to human gene symbols, whatever the organism studied; row order is not kept.

Genes (334): ALB, TMPRSS15, JPT1, VPS25, CCNA2, VAX2, DHX37, SYNE4, MCM5, FAM111B, RANBP1, TXN, DIABLO, EIF5, ANAPC7, LAP3, NCAPG2, SAMD3, NHP2, KMT5A, NCAPG, ZBTB33, TMEM35A, POC1A, FGD2, SPDL1, KNSTRN, DSN1, SULT2B1, KIF24, MFSD11, RGMA, PSMD8, MYOCD, NEIL3, FABP5, SNRPG, IPCEF1, H1-0, CKAP5, FUT1, CDK5RAP1, ZBTB17, TMEM252, USP17L2, CLPS, ZWILCH, EIF1B, DYNLRB2, ECE2, SEC61A2, E2F8, UNG, DSCC1, C5orf34, GPR37L1, DNA2, RNF10, HMGA1, CFAP20DC, BTRC, UBE2N, CIAO2B, SLC22A16, BOLA3, TP73, PDAP1, ADGRD1, SHISAL1, RACGAP1, XYLT2, SPC24, PA2G4, BCAS2, XRCC2, ITGA7, MAB21L2, SHCBP1, NDC80, TICRR, TDG, CTSL, ANKLE2, FSTL3, ORC6, C4BPB, PTTG1, DNAJB5, UQCRC1, SYNM, GAPDH, GLTP, GINS1, NKIRAS2, STMP1, TMEM167A, BACH2, WDR87, PRUNE2, NECTIN1, MDH2, TRAIP, EXO1, CIP2A, STUM, BUB1, TEDC2, ABCC1, ASB2, USP17L1, EIF2B1, PSMD9, TATDN2, IFIT3, DNMT1, ATG16L1, WFDC8, GINS4, HLF, CDC6, FAM170B, MIS18A, CDT1, ALG3, IL17B, NPHP1, MASP1, TNN, FOXRED1, RNF217, CENPW, PPTC7, CCNE1, ERCC6L, FLNC, GOLGA3, PPIA, BMP8B, PLK4, RMI2, GREM2, DIAPH3, MLC1, DLGAP1, TOP2A, TTLL3, HMGB3, ZFP14, PRDM4, PDZRN4, HNRNPR, C18orf32, HASPIN, VPS29, ASPG, CKAP2, COX5B, GPI, LAMA2, SNTG2, WASHC3, BMAL2, MMP17, RRM2, OXGR1, NEK2, TBC1D31, RGMB, KCNMB1, PCLAF, MYH11, SLC25A10, OTX1, CASK, ASPM, LMNB1, TMEM8B, UHRF1, GPSM2, HPCAL4, LAT, BUB1B, INAFM2, CNR2, RBPMS2, TMEM120B, LMOD1, MCM4, CCNB1, FCRLA, TRIP13, ZCCHC8, SNRPA1, EZH2, NELFB, DENR, TREM2, CCDC137, RDM1, MED6, CDHR1, GPN3, FANCD2, KIF2A, CD1E, MRPL42, PPIH, FEN1, BRD8, DBF4, SYNPO2, GTSE1, ZWINT, SLC71A2, C3orf18, BCL10, CDCA8, MTBP, GGCT, CISD2, CLDND2, REXO5, SSX2B, DTL, TIPIN, PRAMEF1, CEP55, KIF23, PHB1, MRGPRX2, CEP152, TMPO, KIF22, INCENP, TNFSF12-TNFSF13, GCN1, CETP, PAWR, MRPL37, CASQ2, ST13, PRC1, KHDC1, TPM4, IDO2, KCP, TPX2, POPDC1, RNF34, KNL1, PLCD3, NLRP3, SGO2, USP29, CDH6, SDHC, EME1, RAN, SLC26A9, CDC20, S100B, ARHGAP18, NCAPD3, NUP37, EFNA1, RPA3, MAP2K4, MRPS7, SPATA32, P2RY14, RFC3, E2F2, RUVBL1, SKA3, SHANK2, CIMIP5, DEPDC1B, TK1, CLINT1, HMGB2, MAGOHB, KIF20A, ORC1, CENPX, NDUFAF8, MASTL, MANEA, NFKB1, LCN15, GOLGA8O, DAAM2, CCDC43, ARPC3, ATAD2, CDKN3, GPBP1L1, SLC2A5, UBE3B, SEMA6B, TUBG1, SLC10A4, POPDC2, CASQ1, OR10Z1, PRIMA1, BIRC5, H2AZ1, OIP5, E2F7, COL6A1, PKM, ATP1A2, CYB5R5, RPL21, WDR76, CDK1, PXN, RNASEH2A, CENPI, CKS2, NRXN3, CENPN, PHPT1, CAMKK2, PTPN22, KIF20B, JPH2, MAD2L2, SLC25A3, SMC4, TESMIN, WDSUB1, ZNF438, TMF1
Column: 12943_2024_1965_MOESM2_ESM.xlsx-Table_S4-335_hub_genes_extracted_from_the_glycolysis_module_were_distinguished

Paper: PMC10921723
